Paper: PMC8577010
Gene lists read by software from the paper's tables and supplementary files (Rummagene). Names were converted to human gene symbols, whatever the organism studied; row order is not kept.

Column: 12864_2021_Article_8141.nxml--gene_name
Caption: Our previous study identified 2098 genes with cis-eQTL signals, 44**1**  The overlap between eQTL analysis, ASE analysis and correlation analysisSNP_idEMG1PCTPNAXEEIF2B3SLC9A3R1ZFAND2BMRPS11C1orf123PRDX5MRPL16MGST2IFNGR2IL10RBDGAT2SMIM20AGTATP6V1FPLBD1CDC34FRMD3ENSSSCG00000032003
Genes (20): CDC34, EIF2B3, EMG1, MRPS11, PRDX5, ZFAND2B, PLBD1, FRMD3, MRPL16, ATP6V1F, NHERF1, SMIM20, IL10RB, AGT, CZIB, IFNGR2, PCTP, DGAT2, NAXE, MGST2
